Paper: PMC5330250
Source: Rummagene, which extracts columns of genes from supplementary tables. Genes are given as human symbols even where the study used another organism, and not in the table's order.

Column: v1.xml-Table_1-Gene_symbol
Genes (5): ACER1, ASAH1, ACER2, ASAH2, ACER3
